Paper: PMC11416411
Source: Rummagene, which extracts columns of genes from supplementary tables. Genes are given as human symbols even where the study used another organism, and not in the table's order.

Column: 401_2024_Article_2780.nxml-Table_4-Target
Genes (6): ATG3, ATG4B, GFAP, MNX1, SQSTM1, TARDBP
